Paper: PMC4581711
Gene lists read by software from the paper's tables and supplementary files (Rummagene). Names were converted to human gene symbols, whatever the organism studied; row order is not kept.

Column: pgen.1005510.s012.xlsx-Tab_S4-Nearby_genes_literature
Caption: validated ten loci previously reported for serum, plasma, and urine metabolites (Table 1 and **S4 Table**)  Comparison of mQTL GWAS hits with published genetic association studies of metabolites.For all lead-SNPs of validated loci, we analyzed whether the same or SNPs in linkage disequilibrium (R 2 ≥0.3) were associated in previously published genome-wide association studies on metabolites. R 2: linkage disequilibrium between lead-SNPs of our study and the previously published SNPs.(XLSX)  Click here for additional data file
Genes (13): LACTB DUSP11 ALMS1 TPRKB NAT8 SLC22A4 MCCC1 CPS1 ETFDH ACADS SLC16A9 CRAT ACADM

Column: pgen.1005510.s015.xlsx-Tab_S7-HGNC_gene_ID
Caption: loci including the two novel loci #2 and #10 at 1q44 and 8q24.3, respectively (**S7 Table**)  Integrative analysis of mQTLs, eQTLs and expression-metabolite associations in LIFE Leipzig Heart.Shown are all identified association triangles. A triangle is defined as a SNP that is significantly associated with both, a certain expression probe and a certain metabolite. Thereby, the expression probe must be also associated with the metabolite. R 2: explained variance.(XLSX)  Click here for additional data file
Genes (8): LRRC14 PTPA PPP1R16A STAMBP JAM3 CRAT ETFDH ACADM

Column: pgen.1005510.s014.xlsx-Tab_S6-HGNC_gene_ID
Caption: to 9 loci and 18 eQTL transcripts (16 unique genes, see Table 3 and **S6 Table**)  Results of association analysis of gene-expressions and metabolites in LIFE Leipzig Heart.For all associated gene expression probes identified in eQTL analysis, we analyzed association with metabolites and metabolite ratios.(XLSX)  Click here for additional data file
Genes (51): SMYD3 CDC42SE2 ZNF34 ARG1 UNC119B ZFAND4 KYAT1 SH3GLB2 P4HA2 AMD1 SLC33A2 APH1B RAD50 RABGGTB ETFDH COQ5 CRAT LACTB KIFC2 MLEC DDO TBC1D13 ACADM RPL8 CAMKK2 LRRC14 SLC22A5 ALMS1 TPM1 ZNF7 VPS28 STAMBP RNF10 SLC22A4 ENDOG FNIP2 JAM3 WASHC2C COMMD5 ZFTRAF1 PTPA TPRKB RPF2 MCCC1 SLC22A16 HLCS MED23 CDK19 OR2W3 PPP1R16A TMEM144

Column: pgen.1005510.s013.xlsx-Tab_S5-HGNC_gene_ID
Caption: eQTLs ranged between 0.4% (corresponding p-value = 3.9x10-3) and 28.0% (corresponding p-value = 8.0x10-153, **S5 Table**)  Results of eQTL analysis of mQTL hits in LIFE Leipzig Heart.For all lead-SNPs of validated loci, we show eQTLs in PBMCs. Results are reported for a cis- and trans-specific FDR of 5%, respectively.(XLSX)  Click here for additional data file
Genes (49): APH1B RPF2 SMYD3 JAM3 SLC33A2 ZFTRAF1 CDC42SE2 ZNF34 ARG1 MED23 STAMBP RAD50 LACTB DDO MCCC1 PPP1R16A LRRC14 UNC119B TPRKB TPM1 CRAT MLEC RPL8 COMMD5 ZFAND4 VPS28 ALMS1 RNF10 KYAT1 COQ5 TMEM144 CAMKK2 TBC1D13 P4HA2 SH3GLB2 ACADM ETFDH CDK19 SLC22A16 AMD1 OR2W3 SLC22A5 KIFC2 WASHC2C PTPA HLCS SLC22A4 RABGGTB ENDOG

Column: pgen.1005510.s019.xlsx-Tab_S11-Molecule_1
Caption: Certain overlaps with previously reported molecular interactions exist. These known relationships are summarized in **S11 Table**  Reported relationships between significant hits from the mQTL, eQTL, and gene expression-metabolite association of this study.We used Ingenuity Pathway Analysis in order to identify previously published relationships between significant hits from our study shown in Fig 4 and S4 Fig. Locus: Locus of Molecule 1 and Molecule 2. Molecule 1 / 2: Molecules for which relation is described, SNPs are represented by their three nearest genes. mQTL: Molecule was observed as significant finding in the mQTL GWAS or replication of this study. eQTL: Molecule was observed as significant finding in the eQTL analysis of this study. gene—metab: Molecule was observed as significant finding in the gene-expression—metabolite association analysis of this study. Citation: Source of relation description.Prim./ Second. Relation: Prim. = primary relation, i.e. relation directly linking two molecules both observed as significant findings in this study, Sec. = secondary relation, i.e. Molecule 1 originates from this study and is related with a certain Molecule 2 from Ingenuity pathway-database. The pathway molecule is also related with a further Molecule 1 from this study written in the following on the next row. Hence, a secondary relation between Molecule 1 from the first and Molecule 1 from the second row via the same Molecule 2 from the database exists. Direct/Indirect Interaction: D = Direct Interaction: There is a physical interaction between Molecule 1 and Molecule 2, I = Indirect Interaction: Both molecules are related via a certain mechanism, but no physical interaction is reported yet. Interaction type: Interaction as defined in Ingenuity pathway analysis: A = Activation, CP = Chemical-Protein interaction, E = Expression (includes metabolism/ synthesis for chemicals), EC = Enzyme Catalysis, I = Inhibition, L = Molecular Cleavage (includes degradation for Chemicals), LO = Localization, M = Biochemical Modification MB = Group/complex Membership, P = Phosophorylation / Dephosphorylation, PP = Proten-Protein binding, RB = Regulation of Binding, RE = Reaction, T = Transcription, UB = Ubiquination; Relationship: Short description of reported relationship between Molecule 1 and Molecule 2.(XLSX)  Click here for additional data file
Genes (52): ACADS DDO MCCC1 SLC33A2 C4orf46 SPPL3 ZNF34 ID1 SH3GLB2 SLC22A4 ZFTRAF1 JAM3 RPL8 CDK19 ENDOG RAD50 MED23 TPM1 CA12 MLEC CPS1 ANK3 MARCHF8 ATP11B CDC42SE2 TPRKB LRRC14 RPF2 COMMD5 APH1B RABGGTB P4HA2 VPS28 COQ5 RNF10 CAMKK2 PTPA SLC16A9 ACADM LANCL1 PDLIM4 MSH4 CCDC6 AMD1 STAMBP TBC1D13 DCUN1D1 RPS27L ARG1 ETFDH ALOX5 PPID
